Paper: PMC11621799 (part 2 of 2)
Source: Rummagene, which extracts columns of genes from supplementary tables. Genes are given as human symbols even where the study used another organism, and not in the table's order.

Column: mmc10.xlsx-DE_genes_GOLD-ACO_GOLD_criteria
Genes (1104): AAK1 AARS2 AASS ABCA13 ABCB1 ABCB8 ABLIM1 ACAD9 ACER3 ACOT9 ACSL4 ACSS1 ACSS3 ACTR3 ACTR3C ADAM17 ADAM9 ADAMTS10 ADGRE1 ADHFE1 ADORA2B ADORA3 AFAP1 AFF2 AFF3 AFG2A AGTPBP1 AIF1 AK5 AKAP6 ALAS1 ALDH18A1 ALMS1 AMER1 AMIGO1 AMIGO2 AMN ANAPC1 ANAPC13 ANKRD26 ANKRD31 ANKRD36C ANO9 ANXA1 ANXA2 AP1G2 AP1S2 AP3S1 APBA2 APBB1 ARFGEF2 ARG1 ARHGEF18 ARID1B ARL6IP5 ARL6IP6 ARLN ARPC1A ARPC2 ARPC3 ARPC4 ASAH1 ASAH2 ASGR2 ASPM ASTN2 ATG3 ATM ATP1A1 ATP5MG ATP6V0E1 ATP6V0E2 ATP6V1C1 ATP6V1D ATP6V1E1 ATP6V1G1 ATP8B2 ATR AUTS2 AZIN1 AZU1 B2M B3GLCT B3GNT5 BACH2 BANK1 BAZ1B BBIP1 BCKDK BCL10 BCL11A BCL11B BCL2 BCL2A1 BDH1 BICDL1 BIN1 BIN2 BLOC1S1 BMS1 BNIP2 BORCS6 BPI BRI3 BRK1 BROX BST1 BTBD9 BTK BUB1B BUD31 C12orf42 C17orf67 C1GALT1C1 CACNA1I CALM2 CAMK1 CAMK4 CAP1 CAPZA1 CAPZA2 CARD11 CARD16 CARD6 CARMIL1 CARMIL2 CASK CASP1 CASP3 CASP4 CAT CBLB CBX5 CC2D1B CCDC112 CCDC126 CCDC141 CCDC180 CCL28 CCND2 CCNDBP1 CCPG1 CCR2 CCR6 CCR7 CD247 CD27 CD302 CD33 CD36 CD38 CD5 CD58 CD63 CD79A CDC42 CDC42EP3 CDHR3 CDK20 CDK2AP1 CDK5RAP1 CDK6 CDKAL1 CEBPA CEBPD CENATAC CENPC CEP126 CEP41 CEP68 CEP95 CHD6 CHMP1B CHMP3 CHMP7 CHUK CIRSR CKLF CLC CLEC17A CLEC4A CLEC4E CLEC5A CLEC7A CLIC1 CMTM2 CMTM6 CNBP CNEP1R1 CNIH4 CNKSR2 CNOT8 CNST COBLL1 COQ10A COQ10B COQ6 COX10 COX6A1 COX6B1 CPA3 CPLANE1 CRACR2A CREG1 CSF1 CSF2RA CSTB CTC1 CTNNAL1 CTSC CTSS CTSZ CXXC5 CYB5R4 CYFIP2 CYP2R1 CYP2U1 CYRIB CYSTM1 DAB1 DACH1 DAD1 DAPP1 DCAF1 DCAF16 DCAF4 DCHS1 DCP2 DCPH1 DDB2 DDX19A DDX31 DDX39A DEFA4 DENND10 DENND11 DEPDC1 DGKA DGKE DHRS3 DHRS7B DHRS9 DHX35 DIDO1 DIP2C DIPK1A DIPK2A DIS3L2 DISP1 DKC1 DLG2 DNAJA1 DNAJA3 DNAJC11 DNAJC25-GNG10 DNAJC30 DNASE1L1 DNMT1 DOCK10 DPP4 DRAM1 DSC2 DTNB DUSP16 DUSP23 DUSP3 DUSP6 DVL2 DYNC1LI1 DYNLT1 DYRK2 E2F5 EARS2 ECT2 EDAR EDEM3 EEIG1 EFCAB8 EGLN1 EIF2AK3 ELAC2 ELOVL4 ELP1 ELP2 EML5 ENO2 ENOSF1 EPHX2 EPM2A EPPK1 ERCC4 ERCC6L2 ETFA ETS1 EVI2A EVI2B EVL EXOC2 EXOC4 EXOC6 EXPH5 F8 FAHD2B FAM120B FAM124B FAM151B FAM32A FARS2 FARSB FAS FAT4 FBXL5 FBXO30 FCER1A FCER1G FCGR1A FCGRT FCMR FCRL1 FCRL2 FGL2 FHIP2B FITM2 FLVCR2 FOXN2 FOXO1 FOXP1 FRAT1 FRAT2 FRRS1 FTO FYN GABARAP GADD45A GALNT1 GALT GAPDH GAPT GAS7 GASK1B GBP2 GCA GDF7 GEMIN4 GEMIN7 GEMIN8 GFUS GGA2 GGTA1 GHITM GIMAP5 GLIPR1 GLRX GMFG GNAI3 GNB4 GNB5 GNG10 GNG5 GOLGA8A GOLM2 GOSR2 GPD1L GPR27 GPR34 GPRASP1 GPRASP2 GPSM2 GRAP GRAPL GRIP1 GSAP GSTO1 GTF2B GXYLT1 H2AZ1 H2BC13 H2BC17 HACD4 HADH HAPLN3 HCAR2 HCAR3 HDC HEATR1 HEATR5B HEMK1 HEMK2 HEPACAM2 HES1 HEXB HGF HHAT HHEX HIGD1A HILPDA HIP1R HIPK3 HK3 HKDC1 HLCS HLX HMGB2 HNMT HNRNPA1L2 HNRNPA3 HNRNPC HNRNPDL HNRNPH1 HNRNPH2 HRH4 HSBP1 HSD17B11 HSD3B7 HSDL2 HSF5 HSPA12A HYAL3 IARS1 ICE2 IDH1 IDO1 IFNGR1 IFNGR2 IGIP IGSF6 IKBIP IKZF3 IL10RA IL10RB IL13RA1 IL21R IL2RB IL33R IL5RA ILF3 IMPA2 INPP4B INPP5A INTS14 INTS8 IPO9 IQCH ISCU ITGA6 ITGB8 ITK ITPKB ITPR1 ITPR3 ITPRID2 JADE2 JAK2 JKAMP JMJD1C JRK JTB KANTR KAT14 KAT2A KAT7 KBTBD7 KCMF1 KCNA3 KCNE1 KCNE3 KCNH8 KCNJ2 KCNQ5 KCTD12 KDM2B KDM4C KHDRBS2 KICS2 KIF14 KIF5C KLF12 KLF4 KLF6 KLHDC8B KLHL29 KLHL3 KLHL32 KLKB1 KRAS KRI1 LACTB LAMTOR1 LAMTOR3 LAMTOR5 LAPTM4A LARGE1 LARS1 LBH LCN10 LDHA LDLRAD4 LDLRAP1 LEF1 LGALS1 LIG1 LIN7A LLPH LMO2 LMO7 LONP2 LPCAT2 LRBA LRIG1 LRR1 LRRFIP2 LST1 LTAP1 LTBP3 LTBR LTK LY9 LY96 LYPLAL1 LYRM1 MAGEE1 MAML2 MAN1C1 MAP3K4 MAPKAP1 MAPRE2 MARCHF7 MARCHF9 MARS2 MBD2 MBOAT1 MBOAT2 MBTPS1 MBTPS2 MCCC2 MCL1 MCM3 MCTP1 MDM2 MDN1 ME2 MESD METTL9 MFGE8 MFSD1 MGMT MGST1 MGST2 MIER1 MISP3 MITF MLX MMADHC MMS19 MNDA MOB1A MOB4 MORC2 MORC4 MORF4L1 MPC2 MPHOSPH6 MPI MPPE1 MPST MRNIP MRTFB MS4A2 MS4A3 MS4A6A MSANTD2 MSI2 MSTO1 MTA3 MTARC1 MTERF4 MTHFD2 MTMR11 MTR MTX3 MVB12A MYBBP1A MYCBP2 MYL12A MYL12B MYL6 N4BP3 NAF1 NANS NARF NAT10 NBEA NBPF15 NBPF20 NDUFA2 NDUFAF5 NEK7 NELL2 NEU1 NFATC2 NFKBIA NFRKB NFXL1 NIPAL3 NLGN4Y NLRC3 NMI NOL3 NOL6 NOL9 NOP10 NOP14 NOP2 NPAT NPC2 NR3C2 NRG1 NSUN2 NT5E NUBPL NUDCD3 NUDT16 NUMA1 NUP188 NUP205 NUP210 NUP214 OBSCN OFD1 OGFRL1 OLIG1 OLIG2 OMG OR2L2 ORAI3 ORMDL2 OSBP OSBPL10 OSCAR OSGIN2 OSTM1 OXCT1 OXNAD1 P2RY13 P2RY14 P2RY8 PAIP2 PAIP2B PARP1 PARP15 PASK PATJ PAWR PCED1B PCMT1 PCNX2 PCSK7 PCYOX1L PDE12 PDE7A PFKP PGK1 PGM2 PHF10 PIGL PIGX PIK3IP1 PIK3R1 PIK3R6 PITPNC1 PITPNM2 PITRM1 PLA2G4A PLCG1 PLD1 PLEKHA1 PLEKHB1 PLXDC2 PLXNA1 PMAIP1 POLB POLR1A POLR1B POLR1G POLR3E POMP POU2AF1 PPAT PPIAL4H PPM1K PPP1CB PPP1R11 PPP1R26 PPP1R3D PPP2R3C PPP4R2 PRCP PRDX1 PRDX3 PRDX5 PREPL PRH1 PRKCA PRKCQ PRMT7 PRPF19 PRRG4 PRSS36 PSMB3 PSMD4 PSMG4 PSRC1 PTEN PTGDR2 PTGER4 PTPDC1 PTPRG PTPRK PUM1 PURB PYCARD QNG1 QTMAN QTRT1 RAB10 RAB11A RAB11FIP3 RAB18 RAB1A RAB24 RAB30 RAB32 RAB33B RAB34 RAB5IF RAB8B RAD51B RALGAPA1 RANGAP1 RAP1A RAP1B RARG RASA3 RASGRF2 RASGRP1 RASGRP2 RBBP8 RBFA RBM19 RBM6 RBX1 RCAN3 RCBTB2 RECK REEP3 REEP5 RELL1 RER1 RETN RGMB RGS18 RHEX RHOB RHOH RHOT1 RIC3 RLF RMI1 RNASE2 RNASE3 RNF130 RNF139 RNF146 RNF181 ROPN1L RP2 RPGRIP1L RPL3L RRAGA RRAGD RRP1B RTN4 RTN4IP1 RTTN S100A4 S100A6 S100A8 S100A9 S1PR1 S1PR3 SAMD12 SAMSN1 SAP30 SARDH SARM1 SART3 SAT1 SATB1 SCAI SCAMP1 SCART1 SCFD2 SCRN3 SDF2 SDHB SEC11A SEL1L3 SELENOT SEPTIN6 SERINC1 SERP1 SERTAD3 SESN1 SETD6 SFMBT2 SFSWAP SFT2D1 SFXN2 SH3BGRL SH3GLB1 SH3YL1 SHISAL2A SHPRH SIDT1 SIRAL1 SIRPG SKAP1 SLBP SLC16A7 SLC20A2 SLC22A17 SLC25A24 SLC29A1 SLC2A11 SLC31A1 SLC31A2 SLC35A1 SLC38A1 SLC39A1 SLC50A1 SLC5A3 SLC7A6 SLC9B2 SLITRK4 SLK SLPI SMARCD3 SMYD3 SNPH SNX10 SNX6 SNX9 SORCS3 SORT1 SOWAHD SOX4 SP140 SPAST SPIB SPIN3 SPOCK2 SPPL2A SPRED1 SPTAN1 SPTBN1 SPTSSA SRBD1 SRGN ST3GAL6 ST6GAL1 ST8SIA4 STAMBPL1 STAT4 STK38L STK39 STPG1 STX10 STX7 SUCLG2 SUMO1 SUMO2 SUN2 SUPT4H1 SUV39H1 SYDE2 SYF2 SYN3 SYNJ2 TAF10 TAF12 TAF13 TAF4B TAFA2 TAS2R3 TAS2R30 TAS2R31 TAS2R4 TASL TASOR2 TASP1 TAX1BP1 TBC1D23 TBC1D4 TBK1 TBPL1 TCAF1 TCAF2 TCF4 TCF7 TCN1 TCTN3 TDP1 TENT4A TERF1 TESPA1 TFAP4 TGFBR1 THADA THEM4 THOC1 TIMM17B TK2 TLR1 TLR2 TLR5 TLR6 TLR8 TM6SF1 TMBIM4 TMC6 TMC8 TMED5 TMED7 TMEM165 TMEM167A TMEM216 TMEM242 TMEM263 TMEM273 TMEM38A TMEM59 TMEM60 TMEM63A TMEM91 TMEM9B TMIGD3 TMSB4X TMX1 TNFSF10 TNIK TNK1 TNRC6C TOR1AIP1 TOR4A TPI1 TRABD2A TRAF1 TRAF5 TRAPPC3 TRIB2 TRIM32 TRIM44 TRIQK TRMT61A TRPC6 TSC22D3 TSEN2 TSHZ2 TSNAX TSPAN2 TSPYL2 TSPYL4 TSR1 TTC12 TTC24 TTC3 TTC33 TTC39B TTC7B TTN TUBA1B TUBG2 TUBGCP6 TUT4 TXK TXLNG TXN TXNDC12 TYROBP TYSND1 UBAC1 UBASH3A UBC UBE2A UBE2E1 UBE2E3 UBE2G2 UBE2J1 UBE2W UBE3D UBIAD1 UBL3 UBL5 UBTF UCK1 UGP2 UQCR11 URB1 URGCP USP11 USP15 USP36 USP44 USP49 USP5 USP9Y UTP20 UTP25 UXS1 VAMP3 VAMP7 VAPA VCPIP1 VDAC3 VIM VMP1 VNN1 VOPP1 VPREB3 VPS52 VSIG1 VSTM1 VWA8 WDR27 WDR33 WDR4 WDR6 WDR70 WIPI1 WNT10A WSB2 XKR6 XKRX XNDC1N XPC XPO4 YIPF1 YIPF4 YLPM1 YPEL5 ZAP70 ZBED11 ZBTB10 ZBTB20 ZBTB24 ZBTB25 ZBTB39 ZBTB4 ZBTB40 ZBTB5 ZC3H12D ZC3H7B ZCCHC4 ZDHHC11B ZFAND5 ZFP36 ZFYVE9 ZKSCAN8 ZMAT1 ZMAT4 ZMPSTE24 ZNF202 ZNF248 ZNF251 ZNF267 ZNF275 ZNF292 ZNF318 ZNF322 ZNF337 ZNF343 ZNF41 ZNF487 ZNF507 ZNF512B ZNF519 ZNF550 ZNF587B ZNF599 ZNF654 ZNF783 ZNF793 ZNF831 ZNF860 ZNF862 ZNF892 ZNF93 ZNG1C ZNHIT6 ZNRF2 ZSCAN25 ZSWIM5 ZXDB ZZZ3

Column: mmc10.xlsx-DE_genes_GOLD-Unnamed_13
Genes (1105): AAK1 AARS2 AASS ABCA13 ABCB1 ABCB8 ABLIM1 ACAD9 ACER3 ACOT9 ACSL4 ACSS1 ACSS3 ACTR3 ACTR3C ADAM17 ADAM9 ADAMTS10 ADGRE1 ADHFE1 ADORA2B ADORA3 AFAP1 AFF2 AFF3 AFG2A AGTPBP1 AIF1 AK5 AKAP6 ALAS1 ALDH18A1 ALMS1 AMER1 AMIGO1 AMIGO2 AMN ANAPC1 ANAPC13 ANKRD26 ANKRD31 ANKRD36C ANO9 ANXA1 ANXA2 AP1G2 AP1S2 AP3S1 APBA2 APBB1 ARFGEF2 ARG1 ARHGEF18 ARID1B ARL6IP5 ARL6IP6 ARLN ARPC1A ARPC2 ARPC3 ARPC4 ASAH1 ASAH2 ASGR2 ASPM ASTN2 ATG3 ATM ATP1A1 ATP5MG ATP6V0E1 ATP6V0E2 ATP6V1C1 ATP6V1D ATP6V1E1 ATP6V1G1 ATP8B2 ATR AUTS2 AZIN1 AZU1 B2M B3GLCT B3GNT5 BACH2 BANK1 BAZ1B BBIP1 BCKDK BCL10 BCL11A BCL11B BCL2 BCL2A1 BDH1 BICDL1 BIN1 BIN2 BLOC1S1 BMS1 BNIP2 BORCS6 BPI BRI3 BRK1 BROX BST1 BTBD9 BTK BUB1B BUD31 C12orf42 C17orf67 C1GALT1C1 CACNA1I CALM2 CAMK1 CAMK4 CAP1 CAPZA1 CAPZA2 CARD11 CARD16 CARD6 CARMIL1 CARMIL2 CASK CASP1 CASP3 CASP4 CAT CBLB CBX5 CC2D1B CCDC112 CCDC126 CCDC141 CCDC180 CCL28 CCND2 CCNDBP1 CCPG1 CCR2 CCR6 CCR7 CD247 CD27 CD302 CD33 CD36 CD38 CD5 CD58 CD63 CD79A CDC42 CDC42EP3 CDHR3 CDK20 CDK2AP1 CDK5RAP1 CDK6 CDKAL1 CEBPA CEBPD CENATAC CENPC CEP126 CEP41 CEP68 CEP95 CHD6 CHMP1B CHMP3 CHMP7 CHUK CIRSR CKLF CLC CLEC17A CLEC4A CLEC4E CLEC5A CLEC7A CLIC1 CMTM2 CMTM6 CNBP CNEP1R1 CNIH4 CNKSR2 CNOT8 CNST COBLL1 COQ10A COQ10B COQ6 COX10 COX6A1 COX6B1 CPA3 CPLANE1 CRACR2A CREG1 CSF1 CSF2RA CSTB CTC1 CTNNAL1 CTSC CTSS CTSZ CXXC5 CYB5R4 CYFIP2 CYP2R1 CYP2U1 CYRIB CYSTM1 DAB1 DACH1 DAD1 DAPP1 DCAF1 DCAF16 DCAF4 DCHS1 DCP2 DCPH1 DDB2 DDX19A DDX31 DDX39A DEFA4 DENND10 DENND11 DEPDC1 DGKA DGKE DHRS3 DHRS7B DHRS9 DHX35 DIDO1 DIP2C DIPK1A DIPK2A DIS3L2 DISP1 DKC1 DLG2 DNAJA1 DNAJA3 DNAJC11 DNAJC25-GNG10 DNAJC30 DNASE1L1 DNMT1 DOCK10 DPP4 DRAM1 DSC2 DTNB DUSP16 DUSP23 DUSP3 DUSP6 DVL2 DYNC1LI1 DYNLT1 DYRK2 E2F5 EARS2 ECT2 EDAR EDEM3 EEIG1 EFCAB8 EGLN1 EIF2AK3 ELAC2 ELOVL4 ELP1 ELP2 EML5 ENO2 ENOSF1 EPHX2 EPM2A EPPK1 ERCC4 ERCC6L2 ETFA ETS1 EVI2A EVI2B EVL EXOC2 EXOC4 EXOC6 EXPH5 F8 FAHD2B FAM120B FAM124B FAM151B FAM32A FARS2 FARSB FAS FAT4 FBXL5 FBXO30 FCER1A FCER1G FCGR1A FCGRT FCMR FCRL1 FCRL2 FGL2 FHIP2B FITM2 FLVCR2 FOXN2 FOXO1 FOXP1 FRAT1 FRAT2 FRRS1 FTO FYN GABARAP GADD45A GALNT1 GALT GAPDH GAPT GAS7 GASK1B GBP2 GCA GDF7 GEMIN4 GEMIN7 GEMIN8 GFUS GGA2 GGTA1 GHITM GIMAP5 GLIPR1 GLRX GMFG GNAI3 GNB4 GNB5 GNG10 GNG5 GOLGA8A GOLM2 GOSR2 GPD1L GPR27 GPR34 GPRASP1 GPRASP2 GPSM2 GRAP GRAPL GRIP1 GSAP GSTO1 GTF2B GXYLT1 H2AZ1 H2BC13 H2BC17 HACD4 HADH HAPLN3 HCAR2 HCAR3 HDC HEATR1 HEATR5B HEMK1 HEMK2 HEPACAM2 HES1 HEXB HGF HHAT HHEX HIGD1A HILPDA HIP1R HIPK3 HK3 HKDC1 HLCS HLX HMGB2 HNMT HNRNPA1L2 HNRNPA3 HNRNPC HNRNPDL HNRNPH1 HNRNPH2 HRH4 HSBP1 HSD17B11 HSD3B7 HSDL2 HSF5 HSPA12A HYAL3 IARS1 ICE2 IDH1 IDO1 IFNGR1 IFNGR2 IGIP IGSF6 IKBIP IKZF3 IL10RA IL10RB IL13RA1 IL21R IL2RB IL33R IL5RA ILF3 IMPA2 INPP4B INPP5A INTS14 INTS8 IPO9 IQCH ISCU ITGA6 ITGB8 ITK ITPKB ITPR1 ITPR3 ITPRID2 JADE2 JAK2 JKAMP JMJD1C JRK JTB KANTR KAT14 KAT2A KAT7 KBTBD7 KCMF1 KCNA3 KCNE1 KCNE3 KCNH8 KCNJ2 KCNQ5 KCTD12 KDM2B KDM4C KHDRBS2 KICS2 KIF14 KIF5C KLF12 KLF4 KLF6 KLHDC8B KLHL29 KLHL3 KLHL32 KLKB1 KRAS KRI1 LACTB LAMTOR1 LAMTOR3 LAMTOR5 LAPTM4A LARGE1 LARS1 LBH LCN10 LDHA LDLRAD4 LDLRAP1 LEF1 LGALS1 LIG1 LIN7A LLPH LMO2 LMO7 LONP2 LPCAT2 LRBA LRIG1 LRR1 LRRFIP2 LST1 LTAP1 LTBP3 LTBR LTK LY9 LY96 LYPLAL1 LYRM1 MAGEE1 MAML2 MAN1C1 MAP3K4 MAPKAP1 MAPRE2 MARCHF7 MARCHF9 MARS2 MBD2 MBOAT1 MBOAT2 MBTPS1 MBTPS2 MCCC2 MCL1 MCM3 MCTP1 MDM2 MDN1 ME2 MESD METTL9 MFGE8 MFSD1 MGMT MGST1 MGST2 MIER1 MISP3 MITF MLX MMADHC MMS19 MNDA MOB1A MOB4 MORC2 MORC4 MORF4L1 MPC2 MPHOSPH6 MPI MPPE1 MPST MRNIP MRTFB MS4A2 MS4A3 MS4A6A MSANTD2 MSI2 MSTO1 MTA3 MTARC1 MTERF4 MTHFD2 MTMR11 MTR MTX3 MVB12A MYBBP1A MYCBP2 MYL12A MYL12B MYL6 N4BP3 NAF1 NANS NARF NAT10 NBEA NBPF15 NBPF20 NDUFA2 NDUFAF5 NEK7 NELL2 NEU1 NFATC2 NFKBIA NFRKB NFXL1 NIPAL3 NLGN4Y NLRC3 NMI NOL3 NOL6 NOL9 NOP10 NOP14 NOP2 NPAT NPC2 NR3C2 NRG1 NSUN2 NT5E NUBPL NUDCD3 NUDT16 NUMA1 NUP188 NUP205 NUP210 NUP214 OBSCN OFD1 OGFRL1 OLIG1 OLIG2 OMG OR2L2 ORAI3 ORMDL2 OSBP OSBPL10 OSCAR OSGIN2 OSTM1 OXCT1 OXNAD1 P2RY13 P2RY14 P2RY8 PAIP2 PAIP2B PARP1 PARP15 PASK PATJ PAWR PCED1B PCMT1 PCNX2 PCSK7 PCYOX1L PDE12 PDE7A PFKP PGK1 PGM2 PHF10 PIGL PIGX PIK3IP1 PIK3R1 PIK3R6 PITPNC1 PITPNM2 PITRM1 PLA2G4A PLCG1 PLD1 PLEKHA1 PLEKHB1 PLXDC2 PLXNA1 PMAIP1 POLB POLR1A POLR1B POLR1G POLR3E POMP POU2AF1 PPAT PPIAL4H PPM1K PPP1CB PPP1R11 PPP1R26 PPP1R3D PPP2R3C PPP4R2 PRCP PRDX1 PRDX3 PRDX5 PREPL PRH1 PRKCA PRKCQ PRMT7 PRPF19 PRRG4 PRSS36 PSMB3 PSMD4 PSMG4 PSRC1 PTEN PTGDR2 PTGER4 PTPDC1 PTPRG PTPRK PUM1 PURB PYCARD QNG1 QTMAN QTRT1 RAB10 RAB11A RAB11FIP3 RAB18 RAB1A RAB24 RAB30 RAB32 RAB33B RAB34 RAB5IF RAB8B RAD51B RALGAPA1 RANGAP1 RAP1A RAP1B RARG RASA3 RASGRF2 RASGRP1 RASGRP2 RBBP8 RBFA RBM19 RBM6 RBX1 RCAN3 RCBTB2 RECK REEP3 REEP5 RELL1 RER1 RETN RGMB RGS18 RHEX RHOB RHOH RHOT1 RIC3 RLF RMI1 RNASE2 RNASE3 RNF130 RNF139 RNF146 RNF181 ROPN1L RP2 RPGRIP1L RPL3L RRAGA RRAGD RRP1B RTN4 RTN4IP1 RTTN S100A4 S100A6 S100A8 S100A9 S1PR1 S1PR3 SAMD12 SAMSN1 SAP30 SARDH SARM1 SART3 SAT1 SATB1 SCAI SCAMP1 SCART1 SCFD2 SCRN3 SDF2 SDHB SEC11A SEL1L3 SELENOT SEPTIN6 SERINC1 SERP1 SERTAD3 SESN1 SETD6 SFMBT2 SFSWAP SFT2D1 SFXN2 SH3BGRL SH3GLB1 SH3YL1 SHISAL2A SHPRH SIDT1 SIRAL1 SIRPG SKAP1 SLBP SLC16A7 SLC20A2 SLC22A17 SLC25A24 SLC29A1 SLC2A11 SLC31A1 SLC31A2 SLC35A1 SLC38A1 SLC39A1 SLC50A1 SLC5A3 SLC7A6 SLC9B2 SLITRK4 SLK SLPI SMARCD3 SMYD3 SNPH SNX10 SNX6 SNX9 SORCS3 SORT1 SOWAHD SOX4 SP140 SPAST SPIB SPIN3 SPOCK2 SPPL2A SPRED1 SPTAN1 SPTBN1 SPTSSA SRBD1 SRGN ST3GAL6 ST6GAL1 ST8SIA4 STAMBPL1 STAT4 STK38L STK39 STPG1 STX10 STX7 SUCLG2 SUMO1 SUMO2 SUN2 SUPT4H1 SUV39H1 SYDE2 SYF2 SYN3 SYNJ2 TAF10 TAF12 TAF13 TAF4B TAFA2 TAS2R3 TAS2R30 TAS2R31 TAS2R4 TASL TASOR2 TASP1 TAX1BP1 TBC1D23 TBC1D4 TBK1 TBPL1 TCAF1 TCAF2 TCF4 TCF7 TCN1 TCTN3 TDP1 TENT4A TERF1 TESPA1 TFAP4 TGFBR1 THADA THEM4 THOC1 TIMM17B TK2 TLR1 TLR2 TLR5 TLR6 TLR8 TM6SF1 TMBIM4 TMC6 TMC8 TMED5 TMED7 TMEM165 TMEM167A TMEM216 TMEM242 TMEM263 TMEM273 TMEM38A TMEM59 TMEM60 TMEM63A TMEM91 TMEM9B TMIGD3 TMSB4X TMX1 TNFSF10 TNIK TNK1 TNRC6C TOR1AIP1 TOR4A TPI1 TRABD2A TRAF1 TRAF5 TRAPPC3 TRIB2 TRIM32 TRIM44 TRIQK TRMT61A TRPC6 TSC22D3 TSEN2 TSHZ2 TSNAX TSPAN2 TSPYL2 TSPYL4 TSR1 TTC12 TTC24 TTC3 TTC33 TTC39B TTC7B TTN TUBA1B TUBG2 TUBGCP6 TUT4 TXK TXLNG TXN TXNDC12 TYROBP TYSND1 UBAC1 UBASH3A UBC UBE2A UBE2E1 UBE2E3 UBE2G2 UBE2J1 UBE2W UBE3D UBIAD1 UBL3 UBL5 UBTF UCK1 UGP2 UQCR11 URB1 URGCP USP11 USP15 USP36 USP44 USP49 USP5 USP9Y UTP20 UTP25 UXS1 VAMP3 VAMP7 VAPA VCPIP1 VDAC3 VIM VMP1 VNN1 VOPP1 VPREB3 VPS52 VSIG1 VSTM1 VWA8 WDR27 WDR33 WDR4 WDR6 WDR70 WIPI1 WNT10A WSB2 XKR6 XKRX XNDC1N XPC XPO4 YIPF1 YIPF4 YLPM1 YPEL5 ZAP70 ZBED11 ZBTB10 ZBTB20 ZBTB24 ZBTB25 ZBTB39 ZBTB4 ZBTB40 ZBTB5 ZC3H12D ZC3H7B ZCCHC4 ZDHHC11B ZFAND5 ZFP36 ZFYVE9 ZKSCAN8 ZMAT1 ZMAT4 ZMPSTE24 ZNF117 ZNF202 ZNF248 ZNF251 ZNF267 ZNF275 ZNF292 ZNF318 ZNF322 ZNF337 ZNF343 ZNF41 ZNF487 ZNF507 ZNF512B ZNF519 ZNF550 ZNF587B ZNF599 ZNF654 ZNF783 ZNF793 ZNF831 ZNF860 ZNF862 ZNF892 ZNF93 ZNG1C ZNHIT6 ZNRF2 ZSCAN25 ZSWIM5 ZXDB ZZZ3

Column: mmc10.xlsx-DE_genes_LLN-ACO_LLN_criteria
Genes (1126): AAK1 AARS2 AASS ABCA13 ABCB1 ABCB8 ABLIM1 ACAD9 ACBD6 ACER3 ACOT9 ACSL4 ACSS1 ACTR3 ACTR3C ADAM9 ADAMTS10 ADGRE1 ADHFE1 ADORA2B ADORA3 AFAP1 AFF2 AFF3 AFG2A AGTPBP1 AIF1 AK5 AKAP6 ALDH18A1 ALMS1 AMER1 AMIGO1 AMIGO2 AMN ANAPC1 ANAPC13 ANKRD26 ANKRD31 ANKRD36C ANKS6 ANO9 ANXA1 AP1G2 AP1S2 AP3M2 AP3S1 AP4B1 APBA2 APBB1 AQP3 ARFGEF2 ARHGAP18 ARHGEF18 ARID1B ARL6IP5 ARL6IP6 ARLN ARPC1A ARPC1B ARPC2 ARPC3 ARPC4 ASAH1 ASAH2 ASPM ASTN2 ATG3 ATP10A ATP1A1 ATP6V0B ATP6V0E1 ATP6V0E2 ATP6V1C1 ATP6V1D ATP6V1E1 ATP6V1G1 ATP8B2 ATR AUTS2 AZU1 B2M B3GLCT B3GNT5 BACH2 BANK1 BAZ1A BAZ1B BCKDK BCL10 BCL11A BCL11B BCL2 BCL2A1 BDH1 BICDL1 BIN1 BIN2 BLOC1S1 BMS1 BNIP2 BPI BRK1 BROX BST1 BTBD9 BTK BUB1B BUD31 C12orf42 C1GALT1C1 C1QTNF3 C3AR1 CA5B CACNA1F CACNA1I CALM2 CAMK1 CAMK4 CAP1 CAPZA1 CAPZA2 CARD11 CARD16 CARD6 CARMIL1 CARMIL2 CASK CASP1 CASP3 CASP4 CAT CBLB CBX5 CC2D1B CCDC112 CCDC126 CCDC141 CCDC180 CCDC66 CCL28 CCND2 CCNDBP1 CCPG1 CCR2 CCR6 CCR7 CD247 CD27 CD300A CD33 CD36 CD38 CD46 CD5 CD63 CD9 CD96 CDC25B CDC42 CDC42EP3 CDC50A CDHR3 CDK2AP1 CDK5RAP1 CDK6 CDKAL1 CEBPA CEBPB CEBPD CENATAC CENPC CEP126 CEP41 CEP68 CEP95 CHD3 CHD6 CHMP1B CHMP3 CHMP7 CHUK CIRSR CKLF CLC CLEC17A CLEC4A CLEC4E CLEC7A CLIC1 CMSS1 CMTM2 CMTM6 CNBP CNEP1R1 CNIH4 CNKSR2 CNOT8 COBLL1 COL6A3 COPB2 COQ10A COQ10B COQ6 COX10 COX6A1 CPA3 CPLANE1 CRACR2A CREG1 CRK CSF1 CSF2RA CSTB CTC1 CTNNAL1 CTSC CTSS CTSZ CYB5R4 CYFIP2 CYP2R1 CYRIB CYSTM1 DAB1 DACH1 DAD1 DAPP1 DCAF1 DCAF16 DCAF4 DCHS1 DCP2 DCPH1 DDB2 DDX19A DDX24 DDX31 DDX39A DDX55 DENND10 DENND11 DEPDC1 DGKA DGKE DHRS3 DHRS7B DHRS9 DHX30 DHX35 DIDO1 DIP2C DIPK1A DIPK2A DIS3L2 DISP1 DKC1 DLG2 DNAAF5 DNAJA1 DNAJA3 DNAJC11 DNAJC25-GNG10 DNAJC30 DNASE1L1 DOCK10 DPP4 DRAM1 DUSP1 DUSP16 DUSP23 DUSP3 DUSP6 DVL2 DYNC1H1 DYNC1LI1 DYNLT1 DYRK2 EARS2 ECT2 EDAR EDEM3 EEIG1 EFCAB8 EGLN1 EIF2AK3 ELAPOR2 ELOVL4 ELP1 ELP2 EML5 ENOSF1 ENTR1 EPHX2 EPM2A EPPK1 ERCC4 ERCC6L2 ETFA ETS1 EVI2B EVL EXOC2 EXOC4 EXOSC6 EXPH5 F8 FAHD2B FAM124B FAM151B FAM169A FAM32A FAM8A1 FAN1 FARS2 FARSB FAS FAT4 FBXL5 FBXO30 FCER1A FCER1G FCGR1A FCGRT FCMR FCRL1 FCRL2 FGL2 FHIP2B FITM2 FLVCR2 FOXN2 FOXP1 FPGT FRAT1 FRAT2 FRMD3 FTO FYCO1 FYN GABARAP GADD45A GAL3ST4 GALNT1 GALT GAPDH GAPT GAS7 GASK1B GATA2 GATA3 GBP2 GCA GDF7 GEMIN4 GEMIN8 GFUS GGA2 GGTA1 GHITM GIMAP5 GLIPR1 GLRX GMFG GNA13 GNAI3 GNB4 GNG10 GNG5 GOLGA8A GOLGA8B GOLM2 GOSR2 GPD1L GPR27 GPR34 GPRASP1 GPRASP2 GPSM2 GRAP GRAPL GRIP1 GSAP GSTO1 GXYLT1 H2AC6 H2AZ1 H2BC13 H2BC17 H3-3A H3C10 HABP4 HACD3 HACD4 HADH HAPLN3 HAVCR1 HCAR2 HCAR3 HDC HEATR1 HEATR5A HEATR5B HEMK1 HEMK2 HEPACAM2 HEXB HGF HHAT HHEX HIGD1A HILPDA HIP1R HIPK3 HKDC1 HLX HMGB2 HNRNPA1L2 HNRNPA3 HNRNPDL HNRNPH1 HNRNPH2 HRH4 HSBP1 HSD17B11 HSD3B7 HSDL2 HSF5 HSPA12A HTATIP2 HYAL3 IARS1 ICE2 IDH1 IFNGR1 IFNGR2 IGIP IGSF6 IKBIP IKZF3 IL10RA IL10RB IL11RA IL13RA1 IL1RAP IL21R IL2RB IL33R IL3RA IL5RA ILF3 IMPA2 INPP4B INPP5A INTS14 INTS8 IPMK IPO5 IPO9 IQCH IRS2 ISCU ITGA6 ITGB8 ITK ITM2B ITPKB ITPR1 ITPR3 ITPRID2 JADE2 JAK2 JKAMP JMJD1C JMJD7-PLA2G4B JRK JTB JUND KANTR KAT14 KAT2A KAT7 KBTBD7 KCMF1 KCNA3 KCNE1 KCNE3 KCNJ2 KCNQ5 KCTD12 KDM2B KDM4C KICS2 KIF5C KLF12 KLF4 KLF6 KLHDC8B KLHL29 KLHL3 KLHL32 KLKB1 KPNA4 KRAS KRI1 L3MBTL2 LACTB LAMTOR1 LAMTOR3 LAPTM4A LARS1 LBH LCN10 LDLRAD4 LDLRAP1 LEF1 LHFPL2 LIG1 LIN7A LLPH LMO2 LMO7 LONP2 LPCAT2 LRBA LRIG1 LRR1 LRRFIP2 LST1 LTAP1 LTBP3 LTBR LTK LY9 LY96 LYPLAL1 LYRM1 MAGEE1 MAN1C1 MAP3K4 MAP3K7CL MARCHF7 MARCHF9 MARS2 MBD2 MBOAT1 MBOAT2 MBTPS1 MBTPS2 MCCC2 MCL1 MCM3 MCTP1 MDM2 MDN1 ME2 MESD METAP1D METTL9 MFGE8 MFSD1 MGMT MGST1 MGST2 MIER1 MISP3 MITF MLX MMADHC MMS19 MNDA MOB1A MOB1B MORC4 MPC2 MPHOSPH6 MPI MPPE1 MPST MRNIP MRPS25 MRTFB MS4A2 MS4A3 MS4A4E MS4A6A MSANTD2 MSRB3 MSTO1 MTA3 MTERF4 MTHFD2 MTMR11 MTR MTX3 MYBBP1A MYCBP2 MYL12A MYL12B MYL6 N4BP3 NAB1 NAF1 NANS NARF NAT10 NAXD NBPF15 NEK7 NELL2 NEU1 NFATC2 NFIL3 NFKBIA NFX1 NFXL1 NIPAL3 NKRF NLRC3 NMI NOL3 NOL6 NOL9 NOM1 NOP10 NOP14 NOP2 NPAT NPC2 NPTN NR3C2 NRG1 NSMAF NSUN2 NSUN7 NUBPL NUDCD3 NUDT16 NUMA1 NUP188 NUP205 NUP210 NUP214 OBSCN OFD1 OGFRL1 OLAH OLIG1 OMG ORAI3 ORMDL2 OSBP OSBPL10 OSBPL11 OSCAR OSGIN2 OSTM1 OXCT1 OXNAD1 P2RY12 P2RY13 P2RY14 P2RY8 PAIP2 PAIP2B PARP1 PARP15 PASK PATJ PCED1B PCMT1 PCNX2 PCSK7 PCYOX1L PDCD10 PDE12 PDE4DIP PDE7A PFKP PGK1 PGM2 PHF10 PHTF1 PIGL PIGX PIK3IP1 PIK3R1 PITPNC1 PITPNM2 PITRM1 PLA2G4A PLCG1 PLD1 PLEKHA1 PLEKHB1 PLSCR3 PLXDC2 PLXNA1 PLXNA3 PMAIP1 POLB POLG2 POLR1A POLR1B POLR1G POLR3A POU2AF1 PPAT PPM1K PPP1CB PPP1R11 PPP1R13B PPP1R15B PPP1R26 PPP1R3D PPP2R1B PPP2R3C PPP4R2 PRCP PRDX1 PRDX3 PRDX5 PREPL PRKCA PRKCQ PRMT7 PRPF19 PRRG4 PSMB3 PSMD4 PSMG4 PSRC1 PTEN PTGDR2 PTGER4 PTPRG PTPRK PTPRM PTTG1IP PUM1 PUM3 PURB PYCARD QNG1 QTMAN QTRT1 RAB10 RAB11A RAB18 RAB1A RAB24 RAB30 RAB32 RAB34 RAB5IF RAB8B RAD51B RANGAP1 RAP1A RAP1B RARG RASA3 RASGRF2 RASGRP1 RASGRP2 RBBP8 RBFA RBM17 RBM19 RBM6 RCAN3 RCBTB2 RECK REEP3 RELL1 RER1 RGMB RGS18 RHEX RHOA RHOB RHOH RIC3 RLF RMI1 RNASE2 RNASE3 RNF13 RNF130 RNF139 RNF146 RNF181 ROPN1L RP2 RPGRIP1L RPL3L RPN1 RPP40 RRAGA RRAGD RRP1B RTN4 RTN4IP1 RTTN S100A4 S100A6 S100A8 S100A9 S1PR1 S1PR3 SAMD12 SAP30 SARDH SARM1 SART3 SAT1 SATB1 SBK1 SCAI SCAMP1 SCART1 SCFD2 SCRN3 SDF2 SEC11A SEL1L3 SELENOT SEPTIN1 SEPTIN6 SERINC1 SERP1 SESN1 SETD6 SFMBT1 SFMBT2 SFSWAP SFT2D1 SFXN2 SGK1 SH3BGRL SH3GLB1 SH3YL1 SHISAL2A SHPRH SIDT1 SIRAL1 SKAP1 SLBP SLC16A7 SLC20A2 SLC22A17 SLC25A24 SLC29A1 SLC2A11 SLC31A1 SLC31A2 SLC38A1 SLC39A1 SLC4A10 SLC50A1 SLC5A3 SLC7A6 SLC9B2 SLITRK4 SLK SLPI SLU7 SMAP2 SMARCB1 SMARCD3 SMYD3 SNAP23 SNPH SNURF SNX10 SNX6 SNX9 SORT1 SOWAHD SP140L SPAST SPIB SPIN3 SPOCK2 SPRED1 SPTAN1 SPTBN1 SPTBN5 SPTSSA SRBD1 SRGN ST3GAL6 ST6GAL1 ST8SIA4 STAMBPL1 STAT4 STK17B STK38L STK39 STPG1 STX10 STX7 SUCLG2 SUCNR1 SUMO2 SUN2 SUPT4H1 SUV39H1 SVBP SYF2 SYN3 SYNJ2 TAF10 TAF12 TAF4B TAFA2 TAMM41 TARBP1 TAS2R3 TAS2R30 TAS2R4 TASL TASOR2 TASP1 TAX1BP1 TBC1D23 TBC1D4 TBK1 TBPL1 TCAF1 TCAF2 TCERG1 TCF4 TCF7 TCN1 TCTN3 TDP1 TECR TESPA1 TFAP4 TGFA TGFBR1 THADA THEM4 THOC1 TIMM17B TK2 TLR1 TLR2 TLR6 TLR8 TM6SF1 TMBIM4 TMC8 TMED5 TMED7 TMEM120A TMEM165 TMEM167A TMEM177 TMEM242 TMEM263 TMEM273 TMEM33 TMEM38A TMEM50A TMEM59 TMEM60 TMEM63A TMEM91 TMEM9B TMIGD3 TMSB4X TNFRSF10A TNFSF10 TNIK TNRC6C TOR1AIP1 TOR4A TP53INP1 TPH1 TPI1 TRABD2A TRAF1 TRAF5 TRAFD1 TRIB2 TRIM32 TRIQK TRMT2B TRMT61A TRPC6 TSC22D3 TSHZ2 TSNAX TSPYL2 TSPYL4 TSR1 TTC24 TTC3 TTC39B TTC7B TTN TUBA1B TUBGCP6 TUT4 TXK TXLNG TXN TXNDC12 TYROBP TYSND1 UBA3 UBAC1 UBASH3A UBC UBE2A UBE2E3 UBE2G2 UBE2J1 UBE2W UBE3D UBIAD1 UBL5 UCK1 UGP2 UNC119 UQCR11 URB1 URGCP USP11 USP15 USP24 USP36 USP44 USP49 USP5 USP9Y UTP20 UTP25 UXS1 VAMP3 VAMP7 VAPA VCPIP1 VIM VMP1 VOPP1 VPREB3 VPS52 VSIG1 VWA8 WDR27 WDR33 WDR36 WDR4 WDR49 WDR6 WDR77 WIPI1 WSB1 WSB2 XKR6 XKRX XNDC1N XPO4 YIPF1 YIPF4 YLPM1 YPEL5 ZAP70 ZBED11 ZBTB10 ZBTB20 ZBTB24 ZBTB25 ZBTB39 ZBTB4 ZBTB40 ZBTB5 ZC3H12D ZC3H7B ZCCHC4 ZDHHC11B ZFAND5 ZFP36 ZFYVE9 ZKSCAN8 ZMAT1 ZMAT4 ZMPSTE24 ZNF10 ZNF100 ZNF202 ZNF248 ZNF267 ZNF275 ZNF292 ZNF318 ZNF322 ZNF331 ZNF337 ZNF343 ZNF41 ZNF487 ZNF507 ZNF512B ZNF550 ZNF587B ZNF599 ZNF654 ZNF664 ZNF783 ZNF793 ZNF831 ZNF860 ZNF862 ZNF892 ZNF93 ZNG1C ZNHIT6 ZNRF2 ZSCAN25 ZSWIM5 ZXDB ZZZ3

Column: mmc10.xlsx-DE_genes_LLN-Unnamed_13
Genes (1127): AAK1 AARS2 AASS ABCA13 ABCB1 ABCB8 ABLIM1 ACAD9 ACBD6 ACER3 ACOT9 ACSL4 ACSS1 ACTR3 ACTR3C ADAM9 ADAMTS10 ADGRE1 ADHFE1 ADORA2B ADORA3 AFAP1 AFF2 AFF3 AFG2A AGTPBP1 AIF1 AK5 AKAP6 ALDH18A1 ALMS1 AMER1 AMIGO1 AMIGO2 AMN ANAPC1 ANAPC13 ANKRD26 ANKRD31 ANKRD36C ANKS6 ANO9 ANXA1 AP1G2 AP1S2 AP3M2 AP3S1 AP4B1 APBA2 APBB1 AQP3 ARFGEF2 ARHGAP18 ARHGEF18 ARID1B ARL6IP5 ARL6IP6 ARLN ARPC1A ARPC1B ARPC2 ARPC3 ARPC4 ASAH1 ASAH2 ASPM ASTN2 ATG3 ATP10A ATP1A1 ATP6V0B ATP6V0E1 ATP6V0E2 ATP6V1C1 ATP6V1D ATP6V1E1 ATP6V1G1 ATP8B2 ATR AUTS2 AZU1 B2M B3GLCT B3GNT5 BACH2 BANK1 BAZ1A BAZ1B BCKDK BCL10 BCL11A BCL11B BCL2 BCL2A1 BDH1 BICDL1 BIN1 BIN2 BLOC1S1 BMS1 BNIP2 BPI BRK1 BROX BST1 BTBD9 BTK BUB1B BUD31 C12orf42 C1GALT1C1 C1QTNF3 C3AR1 CA5B CACNA1F CACNA1I CALM2 CAMK1 CAMK4 CAP1 CAPZA1 CAPZA2 CARD11 CARD16 CARD6 CARMIL1 CARMIL2 CASK CASP1 CASP3 CASP4 CAT CBLB CBX5 CC2D1B CCDC112 CCDC126 CCDC141 CCDC180 CCDC66 CCL28 CCND2 CCNDBP1 CCPG1 CCR2 CCR6 CCR7 CD247 CD27 CD300A CD33 CD36 CD38 CD46 CD5 CD63 CD9 CD96 CDC25B CDC42 CDC42EP3 CDC50A CDHR3 CDK2AP1 CDK5RAP1 CDK6 CDKAL1 CEBPA CEBPB CEBPD CENATAC CENPC CEP126 CEP41 CEP68 CEP95 CHD3 CHD6 CHMP1B CHMP3 CHMP7 CHUK CIRSR CKLF CLC CLEC17A CLEC4A CLEC4E CLEC7A CLIC1 CMSS1 CMTM2 CMTM6 CNBP CNEP1R1 CNIH4 CNKSR2 CNOT8 COBLL1 COL6A3 COPB2 COQ10A COQ10B COQ6 COX10 COX6A1 CPA3 CPLANE1 CRACR2A CREG1 CRK CSF1 CSF2RA CSTB CTC1 CTNNAL1 CTSC CTSS CTSZ CYB5R4 CYFIP2 CYP2R1 CYRIB CYSTM1 DAB1 DACH1 DAD1 DAPP1 DCAF1 DCAF16 DCAF4 DCHS1 DCP2 DCPH1 DDB2 DDX19A DDX24 DDX31 DDX39A DDX55 DENND10 DENND11 DEPDC1 DGKA DGKE DHRS3 DHRS7B DHRS9 DHX30 DHX35 DIDO1 DIP2C DIPK1A DIPK2A DIS3L2 DISP1 DKC1 DLG2 DNAAF5 DNAJA1 DNAJA3 DNAJC11 DNAJC25-GNG10 DNAJC30 DNASE1L1 DOCK10 DPP4 DRAM1 DUSP1 DUSP16 DUSP23 DUSP3 DUSP6 DVL2 DYNC1H1 DYNC1LI1 DYNLT1 DYRK2 EARS2 ECT2 EDAR EDEM3 EEIG1 EFCAB8 EGLN1 EIF2AK3 ELAPOR2 ELOVL4 ELP1 ELP2 EML5 ENOSF1 ENTR1 EPHX2 EPM2A EPPK1 ERCC4 ERCC6L2 ETFA ETS1 EVI2B EVL EXOC2 EXOC4 EXOSC6 EXPH5 F8 FAHD2B FAM124B FAM151B FAM169A FAM32A FAM8A1 FAN1 FARS2 FARSB FAS FAT4 FBXL5 FBXO30 FCER1A FCER1G FCGR1A FCGRT FCMR FCRL1 FCRL2 FGL2 FHIP2B FITM2 FLVCR2 FOXN2 FOXP1 FPGT FRAT1 FRAT2 FRMD3 FTO FYCO1 FYN GABARAP GADD45A GAL3ST4 GALNT1 GALT GAPDH GAPT GAS7 GASK1B GATA2 GATA3 GBP2 GCA GDF7 GEMIN4 GEMIN8 GFUS GGA2 GGTA1 GHITM GIMAP5 GLIPR1 GLRX GMFG GNA13 GNAI3 GNB4 GNG10 GNG5 GOLGA8A GOLGA8B GOLM2 GOSR2 GPD1L GPR27 GPR34 GPRASP1 GPRASP2 GPSM2 GRAP GRAPL GRIP1 GSAP GSTO1 GXYLT1 H2AC6 H2AZ1 H2BC13 H2BC17 H3-3A H3C10 HABP4 HACD3 HACD4 HADH HAPLN3 HAVCR1 HCAR2 HCAR3 HDC HEATR1 HEATR5A HEATR5B HEMK1 HEMK2 HEPACAM2 HEXB HGF HHAT HHEX HIGD1A HILPDA HIP1R HIPK3 HKDC1 HLX HMGB2 HNRNPA1L2 HNRNPA3 HNRNPDL HNRNPH1 HNRNPH2 HRH4 HSBP1 HSD17B11 HSD3B7 HSDL2 HSF5 HSPA12A HTATIP2 HYAL3 IARS1 ICE2 IDH1 IFNGR1 IFNGR2 IGIP IGSF6 IKBIP IKZF3 IL10RA IL10RB IL11RA IL13RA1 IL1RAP IL21R IL2RB IL33R IL3RA IL5RA ILF3 IMPA2 INPP4B INPP5A INTS14 INTS8 IPMK IPO5 IPO9 IQCH IRS2 ISCU ITGA6 ITGB8 ITK ITM2B ITPKB ITPR1 ITPR3 ITPRID2 JADE2 JAK2 JKAMP JMJD1C JMJD7-PLA2G4B JRK JTB JUND KANTR KAT14 KAT2A KAT7 KBTBD7 KCMF1 KCNA3 KCNE1 KCNE3 KCNJ2 KCNQ5 KCTD12 KDM2B KDM4C KICS2 KIF5C KLF12 KLF4 KLF6 KLHDC8B KLHL29 KLHL3 KLHL32 KLKB1 KPNA4 KRAS KRI1 L3MBTL2 LACTB LAMTOR1 LAMTOR3 LAPTM4A LARS1 LBH LCN10 LDLRAD4 LDLRAP1 LEF1 LHFPL2 LIG1 LIN7A LLPH LMO2 LMO7 LONP2 LPCAT2 LRBA LRIG1 LRR1 LRRFIP2 LST1 LTAP1 LTBP3 LTBR LTK LY9 LY96 LYPLAL1 LYRM1 MAGEE1 MAN1C1 MAP3K4 MAP3K7CL MARCHF7 MARCHF9 MARS2 MBD2 MBOAT1 MBOAT2 MBTPS1 MBTPS2 MCCC2 MCL1 MCM3 MCTP1 MDM2 MDN1 ME2 MESD METAP1D METTL9 MFGE8 MFSD1 MGMT MGST1 MGST2 MIER1 MISP3 MITF MLX MMADHC MMS19 MNDA MOB1A MOB1B MORC4 MPC2 MPHOSPH6 MPI MPPE1 MPST MRNIP MRPS25 MRTFB MS4A2 MS4A3 MS4A4E MS4A6A MSANTD2 MSRB3 MSTO1 MTA3 MTERF4 MTHFD2 MTMR11 MTR MTX3 MYBBP1A MYCBP2 MYL12A MYL12B MYL6 N4BP3 NAB1 NAF1 NANS NARF NAT10 NAXD NBPF15 NEK7 NELL2 NEU1 NFATC2 NFIL3 NFKBIA NFX1 NFXL1 NIPAL3 NKRF NLRC3 NMI NOL3 NOL6 NOL9 NOM1 NOP10 NOP14 NOP2 NPAT NPC2 NPTN NR3C2 NRG1 NSMAF NSUN2 NSUN7 NUBPL NUDCD3 NUDT16 NUMA1 NUP188 NUP205 NUP210 NUP214 OBSCN OFD1 OGFRL1 OLAH OLIG1 OMG ORAI3 ORMDL2 OSBP OSBPL10 OSBPL11 OSCAR OSGIN2 OSTM1 OXCT1 OXNAD1 P2RY12 P2RY13 P2RY14 P2RY8 PAIP2 PAIP2B PARP1 PARP15 PASK PATJ PCED1B PCMT1 PCNX2 PCSK7 PCYOX1L PDCD10 PDE12 PDE4DIP PDE7A PFKP PGK1 PGM2 PHF10 PHTF1 PIGL PIGX PIK3IP1 PIK3R1 PITPNC1 PITPNM2 PITRM1 PLA2G4A PLCG1 PLD1 PLEKHA1 PLEKHB1 PLSCR3 PLXDC2 PLXNA1 PLXNA3 PMAIP1 POLB POLG2 POLR1A POLR1B POLR1G POLR3A POU2AF1 PPAT PPM1K PPP1CB PPP1R11 PPP1R13B PPP1R15B PPP1R26 PPP1R3D PPP2R1B PPP2R3C PPP4R2 PRCP PRDX1 PRDX3 PRDX5 PREPL PRKCA PRKCQ PRMT7 PRPF19 PRRG4 PSMB3 PSMD4 PSMG4 PSRC1 PTEN PTGDR2 PTGER4 PTPRG PTPRK PTPRM PTTG1IP PUM1 PUM3 PURB PYCARD QNG1 QTMAN QTRT1 RAB10 RAB11A RAB18 RAB1A RAB24 RAB30 RAB32 RAB34 RAB5IF RAB8B RAD51B RANGAP1 RAP1A RAP1B RARG RASA3 RASGRF2 RASGRP1 RASGRP2 RBBP8 RBFA RBM17 RBM19 RBM6 RCAN3 RCBTB2 RECK REEP3 RELL1 RER1 RGMB RGS18 RHEX RHOA RHOB RHOH RIC3 RLF RMI1 RNASE2 RNASE3 RNF13 RNF130 RNF139 RNF146 RNF181 ROPN1L RP2 RPGRIP1L RPL3L RPN1 RPP40 RRAGA RRAGD RRP1B RTN4 RTN4IP1 RTTN S100A4 S100A6 S100A8 S100A9 S1PR1 S1PR3 SAMD12 SAP30 SARDH SARM1 SART3 SAT1 SATB1 SBK1 SCAI SCAMP1 SCART1 SCFD2 SCRN3 SDF2 SEC11A SEL1L3 SELENOT SEPTIN1 SEPTIN6 SERINC1 SERP1 SESN1 SETD6 SFMBT1 SFMBT2 SFSWAP SFT2D1 SFXN2 SGK1 SH3BGRL SH3GLB1 SH3YL1 SHISAL2A SHPRH SIDT1 SIRAL1 SKAP1 SLBP SLC16A7 SLC20A2 SLC22A17 SLC25A24 SLC29A1 SLC2A11 SLC31A1 SLC31A2 SLC38A1 SLC39A1 SLC4A10 SLC50A1 SLC5A3 SLC7A6 SLC9B2 SLITRK4 SLK SLPI SLU7 SMAP2 SMARCB1 SMARCD3 SMYD3 SNAP23 SNPH SNURF SNX10 SNX6 SNX9 SORT1 SOWAHD SP140L SPAST SPIB SPIN3 SPOCK2 SPRED1 SPTAN1 SPTBN1 SPTBN5 SPTSSA SRBD1 SRGN ST3GAL6 ST6GAL1 ST8SIA4 STAMBPL1 STAT4 STK17B STK38L STK39 STPG1 STX10 STX7 SUCLG2 SUCNR1 SUMO2 SUN2 SUPT4H1 SUV39H1 SVBP SYF2 SYN3 SYNJ2 TAF10 TAF12 TAF4B TAFA2 TAMM41 TARBP1 TAS2R3 TAS2R30 TAS2R4 TASL TASOR2 TASP1 TAX1BP1 TBC1D23 TBC1D4 TBK1 TBPL1 TCAF1 TCAF2 TCERG1 TCF4 TCF7 TCN1 TCTN3 TDP1 TECR TESPA1 TFAP4 TGFA TGFBR1 THADA THEM4 THOC1 TIMM17B TK2 TLR1 TLR2 TLR6 TLR8 TM6SF1 TMBIM4 TMC8 TMED5 TMED7 TMEM120A TMEM165 TMEM167A TMEM177 TMEM242 TMEM263 TMEM273 TMEM33 TMEM38A TMEM50A TMEM59 TMEM60 TMEM63A TMEM91 TMEM9B TMIGD3 TMSB4X TNFRSF10A TNFSF10 TNIK TNRC6C TOR1AIP1 TOR4A TP53INP1 TPH1 TPI1 TRABD2A TRAF1 TRAF5 TRAFD1 TRIB2 TRIM32 TRIQK TRMT2B TRMT61A TRPC6 TSC22D3 TSHZ2 TSNAX TSPYL2 TSPYL4 TSR1 TTC24 TTC3 TTC39B TTC7B TTN TUBA1B TUBGCP6 TUT4 TXK TXLNG TXN TXNDC12 TYROBP TYSND1 UBA3 UBAC1 UBASH3A UBC UBE2A UBE2E3 UBE2G2 UBE2J1 UBE2W UBE3D UBIAD1 UBL5 UCK1 UGP2 UNC119 UQCR11 URB1 URGCP USP11 USP15 USP24 USP36 USP44 USP49 USP5 USP9Y UTP20 UTP25 UXS1 VAMP3 VAMP7 VAPA VCPIP1 VIM VMP1 VOPP1 VPREB3 VPS52 VSIG1 VWA8 WDR27 WDR33 WDR36 WDR4 WDR49 WDR6 WDR77 WIPI1 WSB1 WSB2 XKR6 XKRX XNDC1N XPO4 YIPF1 YIPF4 YLPM1 YPEL5 ZAP70 ZBED11 ZBTB10 ZBTB20 ZBTB24 ZBTB25 ZBTB39 ZBTB4 ZBTB40 ZBTB5 ZC3H12D ZC3H7B ZCCHC4 ZDHHC11B ZFAND5 ZFP36 ZFYVE9 ZKSCAN8 ZMAT1 ZMAT4 ZMPSTE24 ZNF10 ZNF100 ZNF117 ZNF202 ZNF248 ZNF267 ZNF275 ZNF292 ZNF318 ZNF322 ZNF331 ZNF337 ZNF343 ZNF41 ZNF487 ZNF507 ZNF512B ZNF550 ZNF587B ZNF599 ZNF654 ZNF664 ZNF783 ZNF793 ZNF831 ZNF860 ZNF862 ZNF892 ZNF93 ZNG1C ZNHIT6 ZNRF2 ZSCAN25 ZSWIM5 ZXDB ZZZ3
